Gene lists read by software from the paper's tables and supplementary files (Rummagene). Names were converted to human gene symbols, whatever the organism studied; row order is not kept.

Genes (101): KCTD2, DUSP18, TMEM167B, TMC4, MED16, NXF1, TAGAP, FSCN1, DYSF, SLC26A1, RGL3, ADGRB3, CPEB3, BTN1A1, SH3PXD2B, KCNJ6, FAM222A, SYNGR4, ZNF398, CLUH, CAAP1, PITX2, PSMD13, GABRA3, CHST1, HCN2, EN1, DENND2B, GPR75, KCTD17, ZSWIM5, SLC6A12, CD52, ZNF579, TRIM38, SERTAD2, PHKG2, YWHAQ, DNAH10, OXCT1, KIAA0930, ARMCX2, CNDP1, TMEM52, MGAM2, RUSF1, SH3GLB2, PAF1, WNT6, ZFYVE26, CAPZB, VWA1, CCDC3, TMC5, CD80, BAIAP2, TAPT1, PLXNC1, ZNF451, CDC25B, TUB, UBA1, IGFBP5, SRSF6, CDKL1, KCNK6, ZBTB2, TMEM40, TAS1R2, TTC7A, IRX2, IKZF4, DLX6, LHFPL6, HOXA13, U2AF1L4, VAV2, ANKRD13D, PPFIA4, AURKB, SDHAF1, RABGEF1, RBSN, HMGXB3, TRIP11, SLC35A3, PANK4, HUWE1, SLC38A12, C11orf42, MON1A, LBR, CLSPN, HSH2D, SETD6, NADSYN1, TGM6, GGT6, ECE1, TARBP1, GPRC5C
Column: 12864_2024_11167_MOESM4_ESM.xlsx-Table_S1-Unnamed_20

Genes (97): SLC38A12, GGT6, TAS1R2, NADSYN1, TUB, KIAA0930, SH3PXD2B, CD80, EN1, FAM222A, DENND2B, TMEM52, HOXA13, VAV2, CDKL1, TGM6, MED16, CPEB3, KCNK6, NXF1, CCDC3, RGL3, CHST1, ZFYVE26, SETD6, SH3GLB2, PSMD13, IRX2, ZSWIM5, CLUH, C11orf42, BAIAP2, RABGEF1, RBSN, CAPZB, RUSF1, ARMCX2, GPRC5C, PITX2, TMC4, PAF1, KCTD17, CNDP1, SDHAF1, SLC26A1, LHFPL6, SLC35A3, TAPT1, U2AF1L4, ECE1, CLSPN, DYSF, KCNJ6, KCTD2, TMC5, HSH2D, GABRA3, GPR75, UBA1, IGFBP5, SLC6A12, BTN1A1, PHKG2, TTC7A, MGAM2, HUWE1, OXCT1, TRIP11, PLXNC1, DNAH10, TMEM167B, DLX6, SERTAD2, ZNF579, ZNF398, HCN2, CAAP1, TMEM40, ADGRB3, TARBP1, PANK4, WNT6, AURKB, TRIM38, LBR, ZNF451, SYNGR4, VWA1, HMGXB3, IKZF4, PPFIA4, CD52, ANKRD13D, CDC25B, DUSP18, ZBTB2, YWHAQ
Column: 12864_2024_11167_MOESM4_ESM.xlsx-Table_S1-Unnamed_22

Genes (85): KCNJ6, ANKRD13D, LHFPL6, DLX6, MON1A, TMEM52, RBSN, TMEM167B, CHST1, CLSPN, TAS1R2, SYNGR4, PITX2, PAF1, ACTR3B, SERTAD2, SLC6A12, FSCN1, BTN1A1, PHKG2, PSMD13, BAIAP2, MGAM2, HUWE1, CAPZB, TARBP1, RABGEF1, VWA1, ZNF296, TAGAP, GPR75, SLC26A1, SH3GLB2, CD80, SRSF6, DUSP18, TAPT1, TRIP11, CAAP1, ZBTB2, TMEM40, HSH2D, NADSYN1, IKZF4, DYSF, KCTD2, YWHAQ, NDUFS7, TTC7A, HCN2, PANK4, AURKB, HOXA13, ZNF451, TRIM38, SLC38A12, TMC5, TUB, RUSF1, LBR, KIAA0930, CLUH, TMC4, HMGXB3, SDHAF1, ADGRB3, WNT6, KCTD17, RGL3, ZSWIM5, FAM222A, UBE2I, UBA1, U2AF1L4, ARMCX2, GABRA3, CDKL1, CNDP1, PPFIA4, RPL21, VAV2, PLXNC1, CDC25B, IRX2, CPEB3
Column: 12864_2024_11167_MOESM4_ESM.xlsx-Table_S1-Unnamed_24

Paper: PMC11673705
